Paper: PMC9898646
Gene lists read by software from the paper's tables and supplementary files (Rummagene). Names were converted to human gene symbols, whatever the organism studied; row order is not kept.

Column: main.nxml--Unnamed_0
Caption: Transcription Kit (Novoprotein, Jiangsu, China). The primers were synthesized by Beijing Tsingke Biotechnology Co. (**Table 1**)  PCR primer sequencesKi67MCM2MMP2MMP9VEGFAPCNAGAPDH
Genes (6): MMP2, MMP9, GAPDH, MCM2, VEGFA, PCNA
